Source: Rummagene, which extracts columns of genes from supplementary tables. Genes are given as human symbols even where the study used another organism, and not in the table's order.

Genes (18): BRAF, CARD11, CDC37, HSP90AA1, HSP90AB1, HSPA5, HSPA8, HSPA9, MAP2K1, MAP2K2, TUFM, VPREB3, YWHAB, YWHAE, YWHAG, YWHAH, YWHAQ, YWHAZ
Column: oncotarget-07-26628-s003.xlsx-20150518_DT40_suppl_table-Unnamed_1
Caption: MEK1 (MAP2K1) versus MEK2 (MAP2K2) and the various 14-3-3 (YWAx) isoforms (Figure 3B and **Supplementary Table S2**)

Paper: PMC5042004
